Paper: PMC13501503
Source: Rummagene, which extracts columns of genes from supplementary tables. Genes are given as human symbols even where the study used another organism, and not in the table's order.

Column: ALZ-22-e71776-s005.xlsx-Supplemental_table_13-Supplemental_table_13_Concordant_proteins_per_hippocamnpal_subregions_between_ST_and_localized_proteomics_LFQ
Genes (88): ABI3, ACY1, ACYP2, AEBP1, AGA, AHNAK, ALDH1A1, ALDH9A1, AMPD3, ANO8, ANXA4, ANXA5, APOE, APRT, ARK2N, ASPH, CA8, CARTPT, CAT, CAVIN1, CD38, CHGB, CNPY4, CPM, CRHBP, CSTB, DBI, DKK3, EFHD1, EIF1B, ERLIN2, FABP5, FBLN1, FCGBP, FGF1, FGF2, FLNC, GFAP, GGT5, GOLM1, GYG1, HDDC3, HMGN1, HSPB1, HSPB6, HSPB8, ICAM1, ITGA7, ITGB8, JAM2, LAMC3, LYZ, MBNL2, MSI2, MT2A, MTAP, NCAM2, NOTCH2, NPY, PAPLN, PCP4, PDLIM4, PGAM2, PHKA1, PHYHD1, PLCB3, PLXNB2, PTER, PTGDS, PYGM, RCSD1, S100A4, SAMHD1, SDC4, SELENBP1, SERPINB6, SGCD, SLC22A17, SLC39A10, SLC6A11, SOD1, SPON1, STOM, STX8, SUOX, TGFBI, TMEM132A, YAP1

Column: ALZ-22-e71776-s005.xlsx-Supplemental_table_13-Unnamed_1
Genes (241): ABLIM1, ADCYAP1R1, ADIRF, ADK, AGO2, AHCYL2, AHNAK2, ALAD, ALDH18A1, AMER2, ANO10, ANO6, ANXA1, ANXA2, APOD, ARAP1, ARHGAP23, ARHGEF17, ARVCF, AVIL, BAX, BLOC1S2, BORCS7, BZW2, C1orf198, C2CD5, CA2, CAD, CADM4, CAPG, CAPS, CAST, CBR3, CCDC50, CCK, CD163, CD44, CDC5L, CDH2, CDH20, CDIP1, CFL2, CIB1, CLCC1, CLU, CNDP2, COL6A1, CRTAC1, CSTA, CSTF2, CTCF, CTSF, CUL1, CUL5, DAG1, DDAH2, DDR1, DIP2B, DMD, DTD1, DYNC1I2, EDC4, EDIL3, EFEMP1, EFNB3, EIF2B4, EMC6, EPB41, ERBIN, ERH, ERP29, EXOSC4, FAM107A, FAM120B, FBLN5, FBP1, FLNA, FMN2, GAA, GGH, GJA1, GLIPR2, GNG12, GON7, GPNMB, GRN, GSN, GSTZ1, HDGFL2, HEXB, HNMT, HTRA1, IAH1, IFI30, IGFBP5, IGFBP7, INPPL1, ITGA3, ITGA6, ITGAV, ITGB2, ITGB4, ITM2B, JMY, KIAA0930, KIDINS220, KLHL26, L3HYPDH, LAMA1, LAMB2, LAP3, LCP1, LGALS3BP, LGI4, LHPP, LMAN1, LMTK2, LPP, LRCH4, LRFN3, LRP1, LTF, MAGED2, MAP2K7, MAP7D2, MAST4, MEGF10, METAP2, MICAL1, MID1, MLC1, MON1A, MT1F, MYLK, MYO6, NEK9, NEXN, NID1, NMT1, NT5E, NUCKS1, NUDT5, NUMA1, OSBPL9, P2RX7, PACSIN3, PADI2, PALLD, PBLD, PCDH10, PCP4L1, PDXK, PHGDH, PHKA2, PHLDB1, PI4K2A, PI4KB, PLCD1, PLCD3, PLEKHA6, PLEKHO2, PLXNB1, PLXNC1, POLR2D, PPIL4, PPP1R14B, PRDX1, PSD2, PSIP1, PTDSS1, PTPRF, PTPRN, RABIF, RANBP3, RBM15, RCAN1, RDX, RHOA, RPAP1, SARNP, SBF2, SCIN, SCRN2, SEMA7A, SERPINI1, SH3PXD2B, SHMT1, SHPK, SIPA1, SLC14A1, SMAD1, SMG8, SNAPIN, SNTA1, SNTB1, SNTB2, SNX30, SOD3, SORBS1, SORL1, SPOCK2, SPRYD7, SRP68, STARD7, STMN1, SUCLG2, SYNGR2, SYNPO2, SYT17, TACC1, TAX1BP3, TENM1, THUMPD1, TIMM8A, TINAGL1, TLE3, TLN1, TMCC2, TMEFF2, TNC, TOR1AIP1, TPPP3, TRIM47, TRMT112, TSPYL4, TUBGCP2, TYMP, UBASH3B, UBE2F, UBE2L6, UTRN, VAMP3, VAMP5, VCL, VIM, VPS8, WASF2, WASHC3, WDR18, YIPF6, ZYX

Column: ALZ-22-e71776-s005.xlsx-Supplemental_table_13-Unnamed_2
Genes (221): ABHD17B, ACAA2, ACBD3, ACIN1, ACSBG1, ACSF2, ACSS2, ADD3, ADH5, ADPGK, AGK, AGT, ALDH7A1, AMPD2, ANKHD1, AP1S2, AP3B1, AP4S1, ARID1A, ARL6IP4, ATAD3B, ATG16L1, ATP5MF, BAIAP3, BLVRB, BROX, BSCL2, C1QA, CAB39L, CAMLG, CAPN5, CBX5, CD2BP2, CDIPT, CHD4, CHKB, CHMP7, CHPF2, CLVS1, CNDP1, COMMD5, COPG2, CPEB4, CPQ, CRBN, CRYL1, CUTC, DDX21, DGKE, DIP2A, DMXL1, DPY30, DRG2, EIF2B1, EIF2S1, ELMOD1, EMC7, EMILIN1, ENTPD2, F3, FBLN2, FERMT3, FRYL, FUCA1, GABRG2, GALK1, GALT, GART, GCA, GEMIN5, GGCT, GMPR, GNPDA2, GSPT2, GSTA4, GSTM3, GSTO1, HGH1, HMGN4, HNRNPU, HP1BP3, HSCB, HSDL1, HSPBP1, IDE, IFIT1, IGSF1, IMPA2, ISOC1, ITPRID2, JAK1, KANK2, KCNA4, KCNIP2, KDSR, KLC1, LAMP2, LONP1, LRIG1, LSS, LXN, MAGI1, MAGI2, MAVS, MFN2, MICU3, MMUT, MOCS2, MTUS2, MX1, MXRA8, NAA35, NDUFA11, NDUFAB1, NEK7, NEO1, NOP58, NT5C2, NUCLEOLIN, NUP54, NUP85, OSBPL2, OXA1L, PAIP1, PAM, PCBP3, PCYOX1L, PDK1, PDK2, PDLIM3, PFKFB2, PGM1, PICK1, PLBD1, PLBD2, PLCXD3, PLPP3, PNP, PNPLA8, POLR2C, POLR2H, PPM1K, PPP1R12B, PRDX6, PREX1, PRPF4, PSMB3, PSMB9, PSPH, PTBP2, PTPRC, QSOX1, RBP1, RENBP, RNASET2, RNMT, RPA1, RPRD1B, RRAGB, RRAGC, RRAS2, S100A1, S100A10, S100A13, S100B, SAR1B, SCG5, SCP2, SEC24B, SERPINB8, SERPINE2, SF3B3, SLC1A4, SLC22A23, SLC25A36, SLC27A1, SLC44A2, SLC9A6, SMCHD1, SNRNP40, SNRPC, SNRPD1, SNRPE, SON, SPARC, SPATS2, SPNS1, SPR, SRP9, SST, STAT3, STAT5B, STEAP3, STT3A, STT3B, SUN2, SYBU, TAGLN, TAMM41, TAPT1, TGFB1I1, TM9SF4, TMCC3, TMEM177, TMEM33, TMEM43, TMX1, TOP2B, TRAPPC4, TRMT10C, TSNAX, TUBGCP3, TXNDC9, UBA2, UFM1, USP39, USP46, VAMP7, VPS41, WDR36, ZNF207

Column: ALZ-22-e71776-s005.xlsx-Supplemental_table_13-Unnamed_3
Genes (8): CA2, FGF2, JAM2, KIF5A, NCAM2, RALY, SON, STOM

Column: ALZ-22-e71776-s005.xlsx-Supplemental_table_13-Unnamed_4
Genes (59): ABCF2, ACSBG1, ACY1, ADAM10, AHNAK, AIDA, ALAD, ALDH9A1, APOE, APPL2, ARL6IP1, ATP8A2, CAMK2D, CAVIN1, CHDH, CLU, CNOT7, COMMD2, DBI, EMC6, ERBIN, F3, FGF1, FTL, GAREM1, GNG12, GPNMB, GYG1, HIBADH, HNMT, HPCAL1, HTRA1, HTRA2, IQGAP1, ITGA6, ITGA7, LSM7, MAP2K7, MEGF10, MSI2, MTM1, NCAN, NHLRC2, NT5E, NUDT14, NUDT2, PAXX, PSAT1, SEPTIN10, SERPINB6, SH3BP1, SLC2A1, SLC39A14, SOD1, SOD3, SORCS2, SUCLG2, TMCC2, TMEFF2

Column: ALZ-22-e71776-s005.xlsx-Supplemental_table_13-Unnamed_5
Genes (20): ADRA2A, ANXA1, CTSH, DDX3Y, FAM114A2, FXYD6, HDGF, HMGN4, KDSR, LGALS3, LYZ, NUCKS1, PCDH9, PLOD1, PYGL, SPR, TFIP11, TMCO1, TRIM25, VAT1L

Column: ALZ-22-e71776-s005.xlsx-Supplemental_table_13-Unnamed_6
Genes (8): AEBP1, BAIAP3, BST2, CBR3, COL25A1, IFI16, PDXK, PNMA2

Column: ALZ-22-e71776-s005.xlsx-Supplemental_table_13-Unnamed_7
Genes (120): ACSF2, ADIRF, AJAP1, ALDH7A1, AMFR, APOE, ASPH, BBOX1, BST2, C1S, CA4, CAPS, CARTPT, CBR3, CCDC93, CD14, CD151, CD38, CLU, COL25A1, COL6A1, COLEC12, CRYZL1, DAP, DDR1, DMD, EFEMP1, ENTPD2, FAH, FAHD1, FBLN1, FCGBP, FGF2, GALNT17, GFAP, GGT5, GLRX, GPD1L, GPNMB, GRIA1, GRN, GSPT1, GSTM3, HMGN1, HOMER3, HSPB6, HTRA1, ICAM1, IGFBP7, ITGA3, ITGA6, ITGA7, ITM2C, JAGN1, LAMB2, LGALS1, LPCAT1, MEGF10, MLC1, MTUS2, MX1, NAPRT, NCAM2, NECTIN2, NEK9, NID1, NPY, NRP1, NRP2, OGFRL1, PDLIM4, PGAP1, PGM1, PHYHD1, PML, PMPCB, PMVK, PODXL, POFUT2, PREB, PRRC2A, PTGFRN, PYGM, RAB13, RAB31, RABL3, RBM15B, RBM17, RBM5, RENBP, REPS1, RIDA, S100A4, S100A6, S100B, SAFB2, SCIN, SDC4, SELENBP1, SLC6A11, SLC7A1, SLITRK5, SOD3, SPARC, SRR, STEAP3, STOM, SUPT4H1, SYNPO2, TMED7, TMEFF2, TMEM106B, TNC, TRIM47, TUBA1C, UBXN2B, UMPS, USP47, VCL, VIM

Column: ALZ-22-e71776-s005.xlsx-Supplemental_table_13-Unnamed_8
Genes (6): CAMK2A, DLG2, DLG4, ERC2, GUK1, SLC1A2

Column: ALZ-22-e71776-s005.xlsx-Supplemental_table_13-Unnamed_9
Genes (11): CCDC85B, COXFA4, FBXO41, GNAZ, NDUFA13, NDUFB9, OLFM1, PACSIN1, RAPGEF4, TUBA1B, UQCRB

Column: ALZ-22-e71776-s005.xlsx-Supplemental_table_13-Unnamed_10
Genes (20): ADAP1, AGAP2, BSG, CACNG2, DGKZ, DLGAP3, HIP1, ITGA1, MAD1L1, MBD3, MBP, MSRA, MTURN, NDUFB8, PIP5K1C, PITPNM1, PITPNM3, PSD, SPATA2L, UBXN6

Column: ALZ-22-e71776-s005.xlsx-Supplemental_table_13-Unnamed_12
Genes (49): ACSL4, ANKS1B, ARFIP2, BTBD2, BTF3, BZW1, CCDC91, CDK14, CTBP2, DGKQ, DLGAP2, DNAJC10, ECPAS, EHBP1, EIF3H, ENPP6, ENTPD3, FAIM2, GABRB2, GABRB3, GOLGB1, GORASP2, LANCL2, LZTS1, MTCH1, MYBBP1A, MYRIP, NAA80, NAT10, PACS2, PACSIN1, PEX5L, PGAM1, PLCL1, PPIL4, PPP2R5C, PTGS1, PTPRG, PUF60, RANBP6, RTCA, SDR9C7, SNW1, SYT13, TMEM59L, TNPO2, UBE2E2, YTHDF3, ZC3H14

Column: ALZ-22-e71776-s005.xlsx-Supplemental_table_13-Unnamed_13
Genes (32): ABCF3, ACP1, APLP1, CDK5, CEMIP2, COPS3, DSTN, EVI5L, FAM234B, GAD1, GFRA2, LGI3, LRRC7, MAPK8IP3, MPPED2, MXRA7, NAA35, NDUFA12, OAT, OGDHL, PAAF1, PDK3, PEX11B, PPP1R13B, PREP, PRKN, RASGRF1, RNF40, RPAP3, TATDN3, TSC2, VPS50

Column: ALZ-22-e71776-s005.xlsx-Supplemental_table_13-Unnamed_14
Genes (11): ALG1, GFRA2, NEUROD2, PLEKHA1, PPL, PREP, PTEN, RASAL1, RGS6, SEMA7A, ZEB2

Column: ALZ-22-e71776-s005.xlsx-Supplemental_table_13-Unnamed_15
Genes (15): ADAP1, ADCY1, CORO6, DOHH, GNAZ, GUK1, MBP, NDUFB8, OPALIN, PLEKHB1, PPP1R14A, PPP2R2C, PRUNE2, RPH3A, SIRT2
